Paper: PMC9669303
Gene lists read by software from the paper's tables and supplementary files (Rummagene). Names were converted to human gene symbols, whatever the organism studied; row order is not kept.

Column: v1.xml-Table_1-Gene
Genes (10): SF3B1 CHEK2 ATM JAK2 TET2 TP53 PPM1D DNMT3A ASXL1 CBL
